Paper: PMC2606889
Gene lists read by software from the paper's tables and supplementary files (Rummagene). Names were converted to human gene symbols, whatever the organism studied; row order is not kept.

Column: 290.nxml--Gene
Caption: protein A and BACH2 (broad complex-tramtrack-bric-a-brac [BTB] and cap ‘n’ collar [CNC] homology 2). **Table 4**  Meta-analysis of the five cohortsEDG7BACH2GLIS3RASGRP1UBASH3A
Genes (5): GLIS3, RASGRP1, BACH2, LPAR3, UBASH3A
